Paper: PMC9560553
Source: Rummagene, which extracts columns of genes from supplementary tables. Genes are given as human symbols even where the study used another organism, and not in the table's order.

Column: ppat.1010894.s002.docx-0-Unnamed_0
Caption: cells co-cultured with TX20005, with type VI collagen (ColVI) showing the highest relative abundance (**S2 Table**)  Relative abundance of several types of collagens in whole cell lysates analyzed by Mass Spectrometry a.a HT29 cells were cultured in the presence or absence of Sgg strain TX20005 for 24 hours (3 biological replicates). The cells were washed, lysed and digested in ammonium bicarbonate buffer and trypsin. The resulting peptide mixtures were analyzed by a nanoLC-1200 system coupled to an Orbitrap Fusion Lumos mass spectrometer. Only the collagen types that show increase in all three biological replicates are listed. b Relative protein abundance is shown as the mean iFOT ± SEM. iFOT is the normalization of individual protein intensity to the total protein intensity within one experiment. c Protein not detected. The limit of detection is equivalent to iFOT = 0.0005. d Only detected in one biological replicate. e Undetermined. Statistical comparison between HT29 + Sgg and HT29 was not performed for these samples due to the fact that the corresponding collagen peptide chains in untreated HT29 were not detected.(DOCX)  Click here for additional data file
Genes (5): COL1A1, COL3A1, COL4A2, COL6A1, COL6A3
